Paper: PMC13740992
Gene lists read by software from the paper's tables and supplementary files (Rummagene). Names were converted to human gene symbols, whatever the organism studied; row order is not kept.

Column: Table1.xlsx-Supplementary_Table_1-Supplementary_Table_1_Primer_sequences_used_for_RT-qPCR
Genes (8): DDIT3 BCAP31 GAPDH IL1B TNF IL6 ATF4 HSPA5
